Source: Rummagene, which extracts columns of genes from supplementary tables. Genes are given as human symbols even where the study used another organism, and not in the table's order.

Genes (15): OR10J1, OR1C1, OR1D2, OR2H1, OR2J2, OR2W3, OR3A2, OR4D1, OR4N4, OR51E1, OR51E2, OR52D1, OR6B2, OR7A5, OR8D1
Column: fmolb-02-00073.nxml--OR
Caption: ORs in spermatozoa, together with the previously characterized spermatozoal ORs, in more detail (Table **2**)  Characterization of the ORs expressed in human spermatozoaOR10J1OR1C1OR1D2OR2H1OR2J2OR2W3OR3A2OR4D1OR4N4OR51E1OR51E2OR52D1OR6B2OR7A5OR8D1

Paper: PMC4703994
